Gene lists read by software from the paper's tables and supplementary files (Rummagene). Names were converted to human gene symbols, whatever the organism studied; row order is not kept.

Genes (89): AIM2, ANTXR1, ANTXR2, BCL2, BCL2L1, BRCC3, CARD16, CARD18, CARD8, CASP1, CASP12, CASP4, CASP5, CASP8, CASR, CTSB, CYBA, CYBB, DHX33, DNM1L, FADD, GBP1, GBP2, GBP3, GBP4, GBP5, GBP7, GPRC6A, GSDMD, HSP90AA1, HSP90AB1, IFI16, IFNAR1, IFNAR2, IL18, IL1B, IRF9, ITPR1, ITPR2, ITPR3, JAK1, MAVS, MCU, MEFV, MFN1, MFN2, NAIP, NAMPT, NEK7, NLRC4, NLRP1, NLRP12, NLRP3, NLRP6, NLRP7, NOD2, OAS1, OAS2, OAS3, P2RX7, PANX1, PLCB1, PLCB2, PLCB3, PLCB4, PRKCD, PSTPIP1, PYCARD, PYDC1, PYDC2, RHOA, RIPK1, RIPK3, RNASEL, SCAF11, STAT1, STAT2, SUGT1, TP53BP1, TRPM2, TRPM7, TRPV2, TXN, TXN2, TXNIP, TYK2, VDAC1, VDAC2, VDAC3
Column: Table_8.xlsx-Inflammasome_list_96-Supplementary_Table_9
Caption: suggesting that inflammatory cell death (pyroptosis) contribute to endothelial cells infected by MERS-CoV (see **Supplementary Table 8**)  Click here for additional data file

Genes (38): ANTXR2, BCL2L1, BRCC3, CARD16, CASP1, CTSB, CYBA, GBP2, GBP3, HSP90AA1, HSP90AB1, IFI16, IFNAR1, IL18, IRF9, ITPR1, ITPR2, ITPR3, JAK1, MAVS, NAIP, NAMPT, NLRP1, NOD2, OAS1, OAS3, PANX1, PLCB4, PYCARD, RHOA, RIPK3, STAT1, STAT2, TRPM7, TXN2, TXNIP, VDAC1, VDAC3
Column: Table_8.xlsx-Inflammasome_list_96-Unnamed_3
Caption: suggesting that inflammatory cell death (pyroptosis) contribute to endothelial cells infected by MERS-CoV (see **Supplementary Table 8**)  Click here for additional data file

Genes (91): ACAA2, ACAT1, ACLY, ACO1, ACSS1, ACSS2, ADH1A, ADH1B, ADH1C, ADH4, ADH5, ADH6, ADH7, ADPGK, AKR1A1, ALDH1A1, ALDH1A3, ALDH1B1, ALDH2, ALDH3A1, ALDH3A2, ALDH3B1, ALDH3B2, ALDH7A1, ALDH9A1, ALDOA, ALDOB, ALDOC, BCAT2, BDH1, BPGM, DLAT, DLD, ENO1, ENO2, ENO3, FBP1, FBP2, G6PC1, G6PC2, GALM, GAPDH, GAPDHS, GCK, GLS, GLUD1, GOT1, GPI, HADH, HK1, HK2, HK3, HKDC1, HMGCR, HMGCS1, IDH1, IDI1, LDHA, LDHAL6A, LDHAL6B, LDHB, LDHC, MVD, MVK, OXCT1, PANK1, PCK1, PCK2, PDC, PDHA1, PDHA2, PDHB, PFKFB1, PFKFB2, PFKFB3, PFKFB4, PFKL, PFKM, PFKP, PGAM1, PGAM2, PGAM4, PGK1, PGK2, PGM1, PGM2, PKLR, PKM, PMVK, SLC2A2, TPI1
Column: Table_4.xlsx-Trained_immunity_list_95-Supplementary_Table_4_MERS_infection_Matched_to_95_trained_immunity_genes
Caption: presented since their expressions were changed with the P value <0.05 and |logFC|>1 (see **Supplementary Table 4**)  Click here for additional data file

Genes (34): ACAA2, ACAT1, ACSS1, ADH1C, ADH4, ADH5, ALDH1B1, ALDH2, ALDH3A2, ALDH3B1, ALDH7A1, ALDH9A1, BDH1, ENO1, GALM, GAPDH, GLS, GOT1, HADH, HK1, HK2, HKDC1, IDH1, LDHA, LDHAL6A, LDHC, PCK2, PDHB, PFKFB2, PFKP, PGAM1, PGK1, PGM1, TPI1
Column: Table_4.xlsx-Trained_immunity_list_95-Unnamed_3
Caption: presented since their expressions were changed with the P value <0.05 and |logFC|>1 (see **Supplementary Table 4**)  Click here for additional data file

Genes (86): ABCG1, ALKAL2, ARID3B, ATRX, BRCC3, C1orf56, C2CD4A, C2CD4B, CCDC148, CCL2, CD83, CEMIP, CLEC2D, COL4A3, CTHRC1, CX3CL1, CXCL11, CXCL2, CXCL8, DACH2, DIPK2A, DMKN, DOK5, DSC2, EGR1, F3, FGF5, FGFR2, FLRT3, GAP43, GAS1, GLS, H2BC9, HDAC9, HNMT, HTR2B, IFIT2, IFT88, IL18R1, IL1A, IL32, IL4I1, IL7, IRAK2, IRF1, JRKL, KCNJ3, KLF3, MAP3K1, MATCAP2, MBNL1, MCTP2, MEFV, MIER1, MLLT10, NCOA7, NOCT, PARD6G, PCDH18, PCDH19, PCDH9, PDE5A, PPP1R3C, RIGI, RIPK2, RRAD, SELE, SH2D1A, SLC7A2, SORBS1, SPOCK3, STEAP2, STYK1, TCIM, TET1, TFAP2A, TMEM217, TNFAIP8, TNFSF18, TRAF1, TRAF3IP3, TSC22D2, TSLP, ULBP2, UNC80, ZFP36
Column: Table_6.xlsx-Match_to_GSE79218-Supplementary_Table_7
Caption: overlapped with genes those significantly reversed by JQ1 (see data analysis from GSE53999 in **Supplementary Table 6**)  Click here for additional data file

Genes (2444): AAK1, AARSD1, AASDH, ABCA1, ABCA12, ABCA5, ABCC1, ABCC4, ABCF1, ABCG1, ABHD10, ABHD15, ABHD16A, ABHD17B, ABHD17C, ABHD6, ABRAXAS2, ABTB1, ACADSB, ACCS, ACER3, ACKR3, ACSL3, ACTMAP, ACTR10, ACTR1A, ACTR3, ACVR2A, ACVR2B, ADAM17, ADAM9, ADAMTS18, ADAMTS4, ADAMTS9, ADAMTSL1, ADAR, ADCK1, ADCYAP1R1, ADGRF5, ADGRG1, ADH5, ADM, ADNP2, ADO, ADRB2, ADTRP, AFF3, AFF4, AFTPH, AGAP3, AGER, AGFG1, AGFG2, AGGF1, AGO2, AHCYL1, AHR, AIDA, AIPL1, AJUBA, AKAP1, AKAP10, AKAP11, AKAP12, AKAP13, AKIRIN1, AKT3, ALAS1, ALCAM, ALDH3A2, ALDH6A1, ALDH9A1, ALG2, ALKAL2, ALS2, ALX1, AMD1, AMIGO2, AMMECR1L, AMOT, AMOTL2, AMPD2, AMPD3, ANAPC11, ANAPC2, ANGPT2, ANGPTL3, ANKLE2, ANKRA2, ANKRD12, ANKRD13C, ANKRD16, ANKRD28, ANKRD46, ANKS1A, ANKZF1, ANP32E, ANTXR2, ANXA2R, AOC3, AP1B1, AP1G1, AP3M2, AP4B1, AP5Z1, APEH, APH1B, APLF, APLN, APOL1, APOL2, APOL3, APOLD1, APP, AR, ARB2A, ARFGAP3, ARGLU1, ARHGAP31, ARHGEF15, ARHGEF26, ARHGEF28, ARHGEF37, ARHGEF7, ARID3B, ARID4B, ARID5A, ARID5B, ARIH1, ARL1, ARL2BP, ARL5B, ARL6, ARL6IP1, ARL8B, ARMC8, ARMCX2, ARMCX3, ARMCX5, ARNT2, ARSJ, ART4, ARV1, ASAP1, ASB13, ASNSD1, ASPH, ASXL1, ATF2, ATF3, ATF4, ATF5, ATF7IP2, ATG2B, ATG4C, ATL1, ATOSA, ATP10B, ATP11B, ATP13A3, ATP1B1, ATP2B4, ATP2C1, ATP6V0D1, ATP6V1A, ATP6V1D, ATP8B1, ATRNL1, ATRX, ATXN1L, ATXN2, ATXN7L1, AUTS2, AZIN1, B3GALNT1, B3GNT2, B3GNT5, B4GALNT1, B4GALT1, B4GALT3, B4GALT5, BACH2, BAG5, BAMBI, BASP1, BAZ1A, BBC3, BBS10, BCAR3, BCL11A, BCL2A1, BCL2L11, BCL2L13, BCL3, BCL6, BCL6B, BCLAF1, BCOR, BDP1, BEND3, BET1, BFAR, BIRC2, BIRC3, BIVM, BLCAP, BLOC1S5, BLTP3B, BMAL2, BMP2, BMP4, BMX, BNC1, BNC2, BNIP1, BOLA1, BORA, BPGM, BPTF, BRCC3, BRD4, BRD8, BRI3BP, BRPF3, BRSK1, BSDC1, BTBD1, BTBD3, BTBD8, BTG3, BTN2A1, BTN2A2, BTN3A3, BZW2, C11orf96, C14orf93, C1orf56, C21orf91, C2CD4A, C2CD4B, C2orf68, C2orf76, C3orf52, C3orf70, C5orf15, C5orf24, C6orf120, C6orf62, C8orf58, CA13, CA6, CAB39, CABLES1, CACNA1C, CACNB2, CALCOCO1, CALCR, CALCRL, CALD1, CALHM2, CALHM5, CALU, CAMK1D, CAMK2B, CAMK2D, CAMK2G, CAMKK1, CAMSAP1, CAMTA1, CANT1, CAPRIN2, CARD8, CARF, CARNMT1, CARS1, CASD1, CASK, CASP1, CASP7, CASP8, CASP9, CASS4, CAST, CAV1, CAVIN4, CBL, CBLB, CBLN2, CBR1, CBR3, CBX2, CBX7, CCDC148, CCDC15, CCDC50, CCDC51, CCDC82, CCDC9B, CCHCR1, CCL16, CCL2, CCL20, CCL5, CCL7, CCL8, CCN1, CCNG1, CCNG2, CCNJL, CCNL1, CCNT2, CCP110, CCRL2, CCSER2, CCT2, CD1B, CD1E, CD200, CD24, CD28, CD2AP, CD40, CD44, CD47, CD52, CD58, CD69, CD83, CD8B, CDC14A, CDC20, CDC25C, CDC42EP2, CDC42SE1, CDC42SE2, CDC50A, CDC7, CDC73, CDH11, CDH12, CDH5, CDK13, CDK5R1, CDK6, CDK8, CDKN1A, CDKN2B, CDR2, CDV3, CEBPD, CEBPG, CELF2, CEMIP, CEMIP2, CENPA, CEP135, CEP19, CEP57, CEP57L1, CEP68, CEP85, CEP85L, CFAP45, CFLAR, CGGBP1, CHD4, CHD7, CHD9, CHIC2, CHM, CHML, CHMP1B, CHMP2B, CHMP4B, CHN1, CHN2, CHORDC1, CHST2, CIAPIN1, CKAP2, CKAP2L, CLDN11, CLDN5, CLDN8, CLDND1, CLEC1A, CLEC2D, CLEC5A, CLEC7A, CLGN, CLIC4, CLIP2, CLK3, CLK4, CLN8, CLTCL1, CMTR2, CNDP2, CNEP1R1, CNKSR3, CNMD, CNN3, CNOT1, CNOT10, CNOT6, CNOT6L, CNST, COL4A1, COL4A3, COL5A2, COMMD10, COPA, COQ10B, COQ6, CORIN, COTL1, COX15, CPEB1, CPLANE1, CPOX, CPT2, CR1L, CREB1, CREB3, CREB3L2, CREB5, CREM, CRIM1, CRISPLD1, CSF2RB, CSNK1G1, CSRNP1, CSRNP2, CSRP2, CSTF2T, CTBP1, CTDSPL, CTDSPL2, CTHRC1, CTNNA1, CTNNB1, CTSS, CTTNBP2, CTTNBP2NL, CUL4A, CWF19L2, CX3CL1, CXCL1, CXCL10, CXCL11, CXCL2, CXCL3, CXCL5, CXCL6, CXCL8, CYB5A, CYBB, CYBRD1, CYCS, CYFIP1, CYLD, CYP1B1, CYP20A1, CYP26B1, CYP2C18, CYP2R1, CYP7A1, CYP7B1, CYTH2, D2HGDH, DAAM1, DAB2, DACH1, DACH2, DALRD3, DAOA, DAPK1, DAPK2, DAPK3, DCAF16, DCAF6, DCAF8, DCBLD2, DCLRE1A, DCP1A, DCP1B, DCPH1, DCUN1D1, DCUN1D3, DCUN1D4, DDA1, DDAH1, DDIAS, DDX11, DDX25, DDX3X, DDX3Y, DDX43, DDX5, DDX52, DDX6, DEFB113, DEK, DENND11, DENND2B, DENND5A, DERL1, DGKE, DGKH, DHRS13, DHRS7, DHX58, DIP2B, DIPK2A, DIS3, DLG1, DLL1, DMD, DMKN, DMXL1, DNAAF5, DNAI4, DNAJA1, DNAJA3, DNAJB4, DNAJB6, DNAJB9, DNAJC10, DNAJC12, DNAJC19, DNAJC21, DNAJC3, DNALI1, DNMT3B, DOCK10, DOCK9, DOK1, DOK4, DOK5, DOLK, DPF3, DPH6, DPP10, DPP8, DR1, DRAM1, DROSHA, DSC2, DSEL, DSN1, DSTYK, DTX3L, DUOX2, DUSP1, DUSP10, DUSP11, DUSP16, DUSP28, DUSP4, DUSP5, DUSP6, DUSP8, DVL3, DYNLRB2, DYNLT3, DYRK3, E2F8, ECE1, ECE2, ECT2, EDC3, EEF1AKMT3, EEF1E1, EEIG2, EFCAB7, EFNA1, EFNA5, EFNB1, EFNB2, EGFL7, EGR1, EGR2, EGR4, EHD1, EHD4, EHMT1, EIF1, EIF1AX, EIF2AK3, EIF2S1, EIF4B, EIF4EBP1, EIF5, EIF5B, ELF1, ELK1, ELK3, ELL2, ELMOD2, ELMOD3, ELOVL4, ELOVL5, ELOVL7, ELP3, EMCN, EML2, EML4, ENGASE, ENSA, ENTPD7, EOMES, EPB41L3, EPB41L4A, EPB41L5, EPHA7, EPS15, EPS8L1, ERAP1, ERAP2, ERBIN, ERCC4, ERCC5, ERF, ERG, ERGIC2, ERICH1, ERLIN2, ERO1A, ERP29, ERRFI1, ESCO2, ESF1, ESM1, ETS1, ETS2, ETV1, ETV6, ETV7, EVA1A, EVA1C, EXD2, EXOC5, EXOC6, EXOC8, EXT1, EXTL2, F3, FAAP20, FADD, FAM107B, FAM110B, FAM110D, FAM117A, FAM117B, FAM124A, FAM131C, FAM13A, FAM171B, FAM174B, FAM20A, FAM217B, FAM3C, FAM53A, FAM78A, FAM89B, FAN1, FANCE, FASTKD5, FAT4, FAXDC2, FBN1, FBXL2, FBXL20, FBXL3, FBXL7, FBXO28, FBXO3, FBXO34, FBXO38, FCRL1, FCRL5, FEM1C, FERMT2, FGF18, FGF2, FGF5, FGFR2, FHL2, FILIP1L, FJX1, FKTN, FLI1, FLOT1, FLRT3, FMN1, FMNL2, FMNL3, FMR1, FN1, FNBP1, FNBP1L, FNDC3B, FOSL1, FOSL2, FOXC1, FOXC2, FOXF1, FOXK1, FOXO1, FOXO3, FOXO4, FOXP1, FPR1, FRAT1, FRMD6, FRS2, FRY, FSAF1, FSD1, FSD1L, FSTL3, FTH1, FURIN, FUT1, FXYD3, FYB1, FYTTD1, FZD2, FZD4, FZD6, G3BP1, G3BP2, GAB1, GABARAPL1, GABPB1, GADD45A, GADD45B, GALK2, GALNT15, GALNT4, GAP43, GAREM1, GARRE1, GART, GAS1, GATA2, GATA6, GATAD1, GATM, GBA2, GBP1, GBP2, GBP3, GBP4, GBP5, GBP7, GCH1, GCNT1, GCNT2, GDAP2, GDPD1, GEM, GEMIN7, GEMIN8, GFOD1, GFPT2, GGPS1, GHITM, GHRL, GIMAP1, GIMAP2, GIMAP8, GIT2, GJA1, GJA4, GJC1, GJD3, GKAP1, GLCCI1, GLE1, GLIPR1, GLS, GLUL, GLYATL1, GLYR1, GMPR, GNA13, GNA14, GNAI1, GNAI3, GNB1, GNG2, GNLY, GOLGA4, GOLM2, GOLPH3, GOLPH3L, GOLT1B, GOPC, GORAB, GPAM, GPATCH2, GPATCH2L, GPBP1, GPBP1L1, GPC5, GPD1L, GPER1, GPR62, GPR68, GPRASP2, GPRC5A, GPX8, GRAMD1B, GRAMD1C, GRAMD2B, GRB10, GRHL2, GRK3, GRM5, GSK3B, GSTA4, GSTO2, GTF2B, GTF2H5, GTF3C3, GTF3C4, GUCY1A1, GUCY1B1, H2AC25, H2BC9, H4C1, HAPSTR1, HAS3, HAUS3, HAVCR2, HBEGF, HCFC2, HCLS1, HCRT, HDAC11, HDAC7, HDAC9, HDGFL3, HDIP1, HDX, HECW2, HEG1, HELLS, HELZ2, HEMK2, HERC4, HERPUD1, HES1, HEXD, HEXIM2, HFE, HIF1A, HINT3, HIP1, HIPK3, HIVEP1, HIVEP2, HLA-A, HLA-B, HLA-C, HLA-E, HLA-F, HLA-G, HMGCL, HMGCS1, HMGXB4, HNMT, HNRNPA2B1, HNRNPC, HNRNPF, HNRNPH2, HNRNPH3, HNRNPU, HOOK3, HOXA11, HOXA5, HOXB3, HOXC11, HOXC6, HOXD8, HP1BP3, HPGD, HRH1, HRH4, HS3ST1, HSD17B7, HSP90B1, HSPA13, HSPA1A, HSPA2, HSPA5, HSPA8, HSPB7, HSPB8, HTR2B, HYCC1, HYCC2, ICAM1, ICAM3, ICAM5, ICOSLG, ID1, IDH1, IER3, IER5, IER5L, IFFO1, IFIH1, IFIT2, IFIT3, IFIT5, IFNAR1, IFNAR2, IFNGR1, IFNGR2, IFRD1, IFT20, IFT57, IFT70A, IFT88, IGIP, IKBKB, IL12RB1, IL15, IL15RA, IL16, IL18R1, IL18RAP, IL1A, IL32, IL33R, IL3RA, IL4I1, IL4R, IL6, IL6ST, IL7, IL7R, ILRUN, IMP3, INF2, ING5, INHBA, INKA1, INKA2, INO80, INO80D, INPP1, INPP5D, INSIG1, INSYN2A, INTS6, INTS6L, INTS9, IP6K1, IPMK, IPO11, IPPK, IQGAP2, IQSEC1, IRAG1, IRAK1BP1, IRAK2, IREB2, IRF1, IRF2, IRF2BP2, IRF4, IRGQ, ISCA2, ITCH, ITGA2, ITGA4, ITGAL, ITGAV, ITGAX, ITGB4, ITGB8, ITM2A, ITPR2, ITPRID2, ITSN1, ITSN2, IVD, JADE1, JAG1, JAK1, JAK2, JAM2, JPH1, JPH3, JRKL, JUNB, KANK1, KANK2, KAT7, KBTBD2, KBTBD3, KBTBD6, KBTBD7, KCNAB1, KCNC4, KCNJ16, KCNJ2, KCNJ3, KCNK1, KCNK6, KCNMB4, KCNQ2, KCNRG, KCTD1, KCTD10, KCTD11, KCTD18, KCTD9, KDM2A, KDM7A, KDR, KDSR, KGD4, KHDRBS1, KHNYN, KIAA0040, KIAA0513, KIDINS220, KIF13A, KIF1B, KIF21A, KIF26A, KIFC3, KIRREL3, KITLG, KLF15, KLF2, KLF3, KLF5, KLF6, KLF7, KLF8, KLHDC1, KLHDC8B, KLHL15, KLHL23, KLHL5, KLHL8, KMT2A, KMT5A, KPNA1, KPNA4, KRCC1, KRT18, KRT222, KRT6A, KRTAP19-1, KRTAP20-2, KRTAP22-2, KRTDAP, L3HYPDH, LACC1, LACTB, LAMA4, LAMB4, LAMC1, LAMC2, LAP3, LAT2, LATS2, LCA5, LDAH, LDB2, LDB3, LDLRAD4, LEMD2, LEPR, LETMD1, LGALS8, LGR4, LHFPL6, LHX1, LIF, LIFR, LIG4, LILRB1, LIMCH1, LIMK2, LIN52, LIPE, LMBR1, LMBR1L, LMCD1, LMNA, LNPK, LNX1, LNX2, LONRF1, LONRF3, LOX, LPAR4, LRFN5, LRIG1, LRIG3, LRP11, LRP12, LRP3, LRP6, LRRC1, LRRC3, LRRC32, LRRC40, LRRC47, LRRC49, LRRC8B, LRRFIP2, LRRTM2, LSG1, LSM10, LTBP1, LTV1, LUC7L, LUC7L3, LURAP1L, LY9, LYL1, LYN, LYPD1, LYPD6, LYRM7, LYSET, LYSMD2, LYSMD3, LZTS1, MAD2L1BP, MAF, MAFF, MAGEE1, MAGEF1, MAGEH1, MALL, MAML3, MAMLD1, MAP1B, MAP1LC3B, MAP2K1, MAP2K3, MAP2K5, MAP3K1, MAP3K11, MAP3K12, MAP3K2, MAP3K4, MAP3K8, MAP4K3, MAP4K4, MAP4K5, MAP7D1, MAP7D2, MAPK1, MAPKAPK5, MAPKBP1, MAPRE1, MAPRE2, MARCKS, MARK3, MASP2, MAST3, MAST4, MATCAP2, MAX, MB21D2, MBD1, MBLAC2, MBNL1, MBNL2, MBP, MCC, MCL1, MCMBP, MCTP1, MCTP2, MCU, MDGA1, MDM2, MECP2, MED13, MED15, MED17, MEDAG, MEF2C, MEF2D, MEFV, MEI1, MEIS1, MEPCE, MERTK, MET, METTL15, METTL23, MEX3A, MEX3B, MEX3C, MEX3D, MFHAS1, MGARP, MGME1, MIB1, MICAL3, MID1, MIEF1, MIER1, MIER3, MINDY1, MIOS, MIP, MITF, MKKS, MKNK2, MKRN1, MLH3, MLLT10, MLLT3, MLYCD, MMD, MMP10, MMP19, MMRN1, MMS22L, MOAP1, MOB1A, MOCS1, MORC3, MOSPD2, MPZL1, MPZL3, MRNIP, MRPL10, MRPL30, MRPL35, MRPS14, MRPS26, MRPS5, MSANTD3, MSL1, MSL3, MSN, MST1R, MSX1, MT-CO3, MT2A, MTAP, MTFP1, MTHFR, MTHFSD, MTM1, MTMR14, MTMR9, MTSS1, MTURN, MTUS1, MXI1, MXRA8, MYCL, MYCN, MYCT1, MYEF2, MYNN, MYO10, MYO1E, MYO5B, MYO6, MYT1L, N4BP3, NAA16, NAA50, NAB1, NABP1, NALCN, NAMPT, NAP1L3, NAP1L4, NAP1L5, NAPEPLD, NAV2, NAV3, NBN, NCEH1, NCK1, NCOA7, NDFIP1, NDST1, NDST3, NDUFAF6, NDUFS3, NEBL, NECAP1, NECAP2, NEDD4L, NEDD9, NEK6, NEMF, NEXN, NFAM1, NFATC1, NFATC2, NFATC2IP, NFATC3, NFE2L1, NFE2L2, NFE2L3, NFIA, NFIB, NFIL3, NFKB1, NFKB2, NFKBIA, NFKBIB, NFKBIE, NFKBIZ, NFYA, NHSL1, NIBAN1, NIF3L1, NIN, NINJ1, NIPAL3, NKD2, NKX3-1, NLK, NLN, NLRC4, NLRP3, NMI, NMT2, NNMT, NOCT, NOLC1, NOP16, NOS3, NOTCH1, NOTCH2, NPAT, NPHP3, NPRL2, NPTX1, NPTX2, NR2F6, NR3C1, NR3C2, NR4A2, NRARP, NRBF2, NRG1, NRIP1, NRN1, NRP2, NRROS, NSD1, NSG2, NSUN2, NTAQ1, NTM, NTRK2, NUAK1, NUAK2, NUDT12, NUDT22, NUDT4, NUDT6, NUFIP2, NUMB, NUP153, NUP50, NUP54, NUP58, NUP62, NUP98, NUS1, NXF1, NXN, OARD1, OBI1, OBP2B, ODAD2, ODF2L, OGA, OGFOD1, OGFRL1, OGT, OPRL1, OPTN, OR10A2, ORAI3, ORC5, OSBP, OSBPL3, OSBPL6, OSBPL7, OSBPL8, OSCP1, OSGEPL1, OSMR, OTUD4, OXLD1, OXNAD1, P3H4, PAAF1, PACRGL, PAFAH1B1, PAFAH1B2, PAIP2B, PAK2, PALLD, PALMD, PALS1, PANK3, PANX1, PAPOLA, PAPSS2, PAQR7, PARD6G, PARP14, PARP9, PATL1, PATZ1, PAWR, PAXBP1, PBRM1, PBX1, PCDH10, PCDH15, PCDH18, PCDH19, PCDH7, PCDH9, PCDHGA10, PCGF2, PCTP, PDCD10, PDCD1LG2, PDCD5, PDE10A, PDE3A, PDE4B, PDE4D, PDE5A, PDE7B, PDE9A, PDIA5, PDK4, PDP1, PDS5A, PDZD2, PDZRN3, PEAK1, PELI1, PELI2, PERP, PEX13, PEX2, PEX5, PFKFB3, PGBD1, PGF, PGM2, PGM2L1, PGPEP1, PGS1, PHAX, PHC2, PHC3, PHF14, PHF20, PHLDA1, PHLDB2, PHLDB3, PHLPP2, PHRF1, PHYHIPL, PIAS2, PIEZO1, PIGA, PIGF, PIH1D2, PIK3CD, PIK3CG, PIK3IP1, PIM2, PIM3, PIP4K2B, PISD, PITPNB, PITPNC1, PJA2, PKDCC, PKIB, PKIG, PKN2, PLA2G4C, PLAT, PLAU, PLCXD2, PLD2, PLEKHA1, PLEKHA2, PLEKHA5, PLEKHB2, PLEKHF2, PLEKHG1, PLGLB2, PLK2, PLK3, PLOD2, PLPP1, PLPP3, PLPP6, PLSCR4, PLXNB3, PMAIP1, PNMA8A, PNN, PNPLA8, PNPO, PNRC1, POC5, POFUT3, POGK, POLDIP2, POLG, POLI, POLK, POLR1D, POLR1G, POLR3G, POLR3K, POR, POU2F2, PPFIBP1, PPFIBP2, PPM1A, PPM1D, PPP1CB, PPP1R10, PPP1R13B, PPP1R15B, PPP1R2, PPP1R26, PPP1R35, PPP1R3B, PPP1R3C, PPP2CB, PPP2R1B, PPP2R5A, PPP4R2, PPP6R3, PPTC7, PRADC1, PRAG1, PRCP, PRDM1, PRDM2, PRDM8, PRG4, PRICKLE1, PRIM1, PRIMPOL, PRKAA2, PRKAB1, PRKACB, PRKAG1, PRKAG2, PRKCD, PRKCH, PRKD3, PRKG1, PRMT6, PROX1, PROZ, PRR12, PRR5L, PRRC2C, PRSS35, PRTG, PSEN1, PSEN2, PSMB9, PSME2, PSME3, PSMG4, PSPC1, PTBP3, PTCD2, PTCH1, PTGER3, PTGER4, PTGR3, PTGS2, PTK2, PTP4A1, PTPN12, PTPN2, PTPRA, PTPRC, PTPRE, PTPRK, PTTG1IP, PTX3, PUDP, PURG, PUS10, PVR, PWWP2A, PYGO2, QKI, QTMAN, RAB10, RAB11FIP1, RAB12, RAB18, RAB1A, RAB21, RAB23, RAB27A, RAB32, RAB3IP, RAB6A, RAB9A, RAC1, RAD51C, RAD52, RAD54B, RADX, RAF1, RAG1, RALA, RALGAPB, RALGPS1, RANBP6, RANGAP1, RAP1B, RAP2A, RAP2C, RAPGEF5, RAPH1, RARA, RASA1, RASSF7, RASSF9, RAVER2, RBBP6, RBM11, RBM12, RBM14, RBM15, RBM22, RBM25, RBM38, RBM39, RBM43, RBM46, RBM47, RBM7, RBM8A, RBMS1, RBMXL1, RBPJ, RC3H1, RCAN1, RCBTB2, RCC2, RCOR1, RCSD1, RDH10, RDH13, RDX, RECQL5, REL, RELA, RELB, RELL1, RELT, RFFL, RFLNA, RFX5, RGCC, RGS11, RGS16, RGS2, RGS3, RGS4, RHBDL2, RHNO1, RHOB, RHOBTB2, RHOF, RHOJ, RHOU, RIC8B, RICTOR, RIF1, RIGI, RIN1, RIN2, RIPK2, RIPK4, RIPOR1, RLIG1, RLIM, RMDN2, RND1, RNF11, RNF111, RNF113A, RNF125, RNF135, RNF144A, RNF144B, RNF145, RNF19A, RNF19B, RNF20, RNF214, RNF24, RNF38, RNF40, RNF6, RNMT, RNPC3, RNPS1, RO60, ROBO1, ROCK2, RPA2, RPAIN, RPGRIP1L, RPP25L, RPRD2, RPS27A, RPS29, RPS6, RPS6KA2, RPS6KA5, RPS6KB1, RRAD, RRBP1, RREB1, RRN3, RSAD1, RSRC2, RSRP1, RTL10, RTN4, RUNDC1, RUNX1T1, RWDD3, RYBP, S1PR1, SAC3D1, SAMD13, SAMD4A, SAMD9L, SAP130, SAR1A, SAT1, SATB1, SAV1, SBF2, SC5D, SCAI, SCARA5, SCD, SCLT1, SCN2B, SCNN1G, SCOC, SCYL1, SCYL2, SDC4, SDCBP, SDCCAG8, SDE2, SDHC, SEC14L1, SEC14L2, SEC23A, SEC24A, SEC24B, SEC24D, SEC31A, SECISBP2, SEL1L, SELE, SELENOI, SELENOM, SEMA3C, SEMA3E, SEMA4D, SEMA6A, SERP1, SERPINA1, SERPINB2, SERPINB5, SERPINB8, SERPIND1, SERPINE1, SERPINE2, SERTAD2, SERTAD4, SETD6, SETMAR, SFPQ, SFT2D2, SGCD, SGK1, SGPL1, SH2D1A, SH2D1B, SH2D3C, SH3BGRL, SH3BGRL2, SH3BP4, SH3BP5, SH3GL1, SH3TC1, SHANK3, SHB, SHE, SHISA2, SHOC1, SHOC2, SHPRH, SIAH1, SIGLEC8, SIK1, SIK2, SIMC1, SIN3A, SIRAL2, SIRT1, SIRT3, SIX5, SKA3, SKIDA1, SKIL, SLAIN1, SLC11A2, SLC12A2, SLC12A7, SLC15A4, SLC1A7, SLC20A1, SLC22A23, SLC25A11, SLC25A12, SLC25A21, SLC25A27, SLC25A29, SLC25A32, SLC25A37, SLC26A7, SLC2A12, SLC2A6, SLC30A6, SLC31A2, SLC35A1, SLC35A2, SLC35D2, SLC35G2, SLC38A2, SLC39A6, SLC40A1, SLC41A2, SLC46A1, SLC49A4, SLC4A7, SLC5A3, SLC60A1, SLC6A4, SLC6A6, SLC7A1, SLC7A11, SLC7A2, SLF1, SLF2, SLFN11, SLFN12, SLFN5, SLIT2, SLK, SMAD3, SMAD4, SMAD5, SMAD6, SMAD7, SMARCA2, SMARCD2, SMIM3, SMNDC1, SMOX, SMURF2, SMYD4, SNAP23, SNAPC3, SNAPC4, SNN, SNPH, SNRK, SNRPA1, SNTB1, SNTB2, SNX18, SNX20, SNX21, SNX32, SNX5, SOBP, SOD2, SORBS1, SORBS2, SORCS3, SOS2, SOX18, SOX21, SOX4, SOX7, SPAG6, SPAG9, SPATA12, SPATA7, SPATS2, SPECC1, SPEN, SPHK1, SPIDR, SPINDOC, SPIRE1, SPN, SPNS2, SPOCK3, SPOPL, SPP1, SPPL2A, SPRED1, SPRED2, SPRY4, SPSB2, SPTBN1, SPTLC2, SPTY2D1, SQLE, SQOR, SQSTM1, SREK1IP1, SRFBP1, SRGAP2, SRP54, SRPK1, SRRT, SRSF1, SRSF10, SRSF12, SRSF2, SRSF3, SRSF5, SRSF8, SS18, SSBP2, SSH1, SSH2, SSTR1, ST3GAL5, ST6GAL1, ST7L, ST8SIA3, ST8SIA4, STAG2, STARD13, STARD3, STARD3NL, STARD4, STARD8, STAT1, STAT5A, STAT6, STAU2, STEAP2, STIM2, STK17B, STK26, STK32B, STK38L, STK4, STK40, STON1, STRADA, STT3B, STX10, STX11, STX12, STX3, STX6, STXBP3, STYK1, SUB1, SULT1C4, SUMO2, SUN1, SUOX, SUPT20H, SUZ12, SVIL, SWSAP1, SYAP1, SYCP2, SYNE3, SYNGR3, SYNJ2, SYNPO, SYNPO2, SYPL1, TAB2, TACC1, TAF1D, TAF4B, TAF6L, TAF8, TAF9, TAF9B, TAGLN2, TANC1, TANK, TAP1, TAP2, TAPBP, TASOR2, TAX1BP1, TBC1D1, TBC1D12, TBC1D22B, TBC1D23, TBC1D31, TBC1D9, TBL1X, TBL1XR1, TBX1, TBX18, TBX3, TBX5, TBXA2R, TCAIM, TCEAL6, TCEAL8, TCEANC2, TCF4, TCF7L1, TCIM, TDG, TDP1, TDRP, TEAD1, TEDC2, TENT5A, TET1, TEX264, TFAP2A, TFEC, TFG, TFPI2, TGFB2, TGFB3, TGFBI, TGFBR1, TGFBR2, TGFBR3, TGIF1, TGIF2, THAP10, THAP2, THAP7, THAP8, THBD, THBS1, THEM6, THNSL1, THRB, THUMPD1, THUMPD3, TIA1, TIAM2, TICAM1, TIFA, TIGD2, TIPE1, TIPE3, TIPRL, TJAP1, TJP1, TJP2, TLCD5, TLE3, TLL1, TLNRD1, TLR2, TM2D3, TM7SF2, TMCC3, TMED4, TMED5, TMED7, TMEFF1, TMEM100, TMEM120A, TMEM128, TMEM140, TMEM144, TMEM158, TMEM170A, TMEM170B, TMEM182, TMEM204, TMEM217, TMEM236, TMEM237, TMEM245, TMEM38A, TMEM39A, TMEM42, TMEM43, TMEM50A, TMEM68, TMOD1, TMPRSS3, TMT1A, TNFAIP1, TNFAIP2, TNFAIP3, TNFAIP8, TNFRSF10B, TNFRSF11A, TNFRSF1A, TNFRSF21, TNFRSF9, TNFSF10, TNFSF15, TNFSF18, TNFSF9, TNIP1, TNKS2, TNNI1, TNNI3K, TNPO1, TNRC6B, TNRC6C, TNS2, TOPORS, TOR1AIP2, TOR3A, TOR4A, TP53, TP53BP2, TP53INP2, TP53RK, TPD52L2, TPM1, TRA2A, TRAF1, TRAF3, TRAF3IP3, TRAFD1, TRAK1, TRAM2, TRDMT1, TRERF1, TREX1, TRIB1, TRIM13, TRIM22, TRIM23, TRIM25, TRIM36, TRIM37, TRIM38, TRIM4, TRIM47, TRIM56, TRIM65, TRMT1L, TRNP1, TRPM1, TRPS1, TRPV3, TSC22D1, TSC22D2, TSC22D3, TSEN2, TSEN54, TSGA10, TSHZ1, TSHZ3, TSKU, TSLIG3A, TSLP, TSPAN12, TSPAN5, TTC27, TTC5, TTC8, TTC9, TTYH1, TUBA1A, TUBB2A, TUBB2B, TUBG2, TUBGCP3, TUT7, TXNIP, TXNRD2, TYSND1, TYW5, UBA6, UBAP2, UBASH3B, UBE2A, UBE2B, UBE2D1, UBE2D3, UBE2G1, UBE2I, UBE2K, UBE2Q1, UBE2Q2, UBE2T, UBE2W, UBIAD1, UBL3, UBL4A, UBP1, UBQLN1, UBQLN2, UBTD2, UBXN4, UBXN7, UGCG, UGDH, UGT2A3, ULBP2, ULK2, UNC50, UNC5C, UNC80, UPP1, USP10, USP12, USP15, USP19, USP24, USP42, USP44, USP46, USP53, UTP6, UVRAG, VANGL1, VAPA, VCAM1, VCAN, VCP, VCPIP1, VCPKMT, VEGFA, VEZF1, VEZT, VGLL4, VPS13C, VPS26A, VPS37A, VPS4B, VWDE, VXN, WAC, WAPL, WARS1, WASF2, WASHC4, WASL, WBP11, WBP4, WDFY1, WDR11, WDR33, WDR41, WDR44, WDR45B, WDR47, WDR48, WDR74, WNT5A, WSB1, WSB2, WSCD1, WT1, WTAP, WWC1, WWTR1, XBP1, XPNPEP3, XPO1, YAF2, YME1L1, YOD1, YPEL2, YPEL5, YTHDF3, YWHAQ, YY1, YY1AP1, ZBED4, ZBTB10, ZBTB11, ZBTB14, ZBTB18, ZBTB21, ZBTB24, ZBTB34, ZBTB4, ZBTB43, ZBTB46, ZBTB5, ZC2HC1A, ZC3H12C, ZC3H15, ZC3H6, ZC3H8, ZC3HAV1, ZCCHC10, ZCCHC14, ZCCHC18, ZCCHC2, ZCCHC24, ZCCHC7, ZDHHC14, ZDHHC7, ZEB2, ZFAND2A, ZFAND5, ZFP36, ZFP36L1, ZFP41, ZFP64, ZFP82, ZFPM2, ZFX, ZFYVE16, ZGRF1, ZHX2, ZHX3, ZKSCAN3, ZKSCAN4, ZKSCAN7, ZMYM5, ZMYND8, ZNF12, ZNF134, ZNF136, ZNF140, ZNF154, ZNF175, ZNF182, ZNF189, ZNF195, ZNF207, ZNF214, ZNF215, ZNF217, ZNF226, ZNF24, ZNF254, ZNF267, ZNF281, ZNF287, ZNF30, ZNF326, ZNF331, ZNF33A, ZNF34, ZNF346, ZNF362, ZNF365, ZNF395, ZNF404, ZNF410, ZNF425, ZNF429, ZNF439, ZNF462, ZNF471, ZNF48, ZNF500, ZNF503, ZNF512, ZNF518A, ZNF518B, ZNF521, ZNF540, ZNF554, ZNF562, ZNF571, ZNF575, ZNF577, ZNF585A, ZNF608, ZNF615, ZNF616, ZNF670, ZNF681, ZNF69, ZNF697, ZNF71, ZNF711, ZNF77, ZNF772, ZNF791, ZNF792, ZNF793, ZNF800, ZNF805, ZNF84, ZNF862, ZNF875, ZNF91, ZNFX1, ZNRF1, ZRANB1, ZRANB3, ZSCAN12, ZSCAN18, ZSCAN2, ZSWIM4, ZXDB, ZZZ3
Column: Table_6.xlsx-GSE53999_P_0_05-Gene_Symbol
Caption: overlapped with genes those significantly reversed by JQ1 (see data analysis from GSE53999 in **Supplementary Table 6**)  Click here for additional data file

Paper: PMC8269631 (part 1 of 2)
